Paper: PMC13611010
Gene lists read by software from the paper's tables and supplementary files (Rummagene). Names were converted to human gene symbols, whatever the organism studied; row order is not kept.

Column: v1.xml-Table_1-Gene
Genes (6): ARID1A, EGFR, KRAS, SMAD4, TP53, TSC2
